Paper: PMC7682441
Source: Rummagene, which extracts columns of genes from supplementary tables. Genes are given as human symbols even where the study used another organism, and not in the table's order.

Column: peerj-08-10269-s008.csv--marker_gene
Caption: Table of immune signatures  Click here for additional data file
Genes (1232): ABAT, ABCA1, ABCB1, ABCD1, ABHD3, ABTB1, ACADM, ACAP1, ACP5, ACRBP, ACSL4, ACTG1, ACTL8, ACTN4, ACTR3, ADA2, ADAM12, ADAM28, ADAM8, ADAMTS12, ADAMTS3, ADAT2, ADCY9, ADGRE1, ADGRE3, ADORA2A, ADPRH, ADRM1, AHCYL1, AHCYL2, AHNAK, AHSA1, AICDA, AIF1, AIM2, AKAP3, AKNA, AKR7A3, AKT3, ALCAM, ALDH1A2, ALDH3A2, ALDH9A1, ALOX15, AMPD2, AMT, ANK1, ANKRD10, ANKRD22, ANKRD45, ANXA5, APOBEC3A, APOL3, AQP3, AQP9, ARHGAP10, ARHGAP15, ARHGAP25, ARHGAP30, ARHGAP9, ARL1, ARMC3, ARX, ASB2, ASGR1, ASGR2, ATAD2, ATIC, ATM, ATP10D, ATP5F1A, ATP5F1B, ATP5MG, ATP6V1A, ATP6V1B2, AXL, B2M, B3GALNT1, B3GALT2, B3GAT1, BACH2, BAGE, BASP1, BATF, BBS12, BCL11B, BCL2, BCL2L1, BIRC3, BIRC5, BLK, BLTP2, BMI1, BMP1, BMP10, BMP2, BMP2K, BMP3, BMP4, BMP5, BMP6, BMP7, BMP8A, BMP8B, BMPER, BMPR1A, BMPR1B, BMPR2, BRIP1, BST1, BST2, BTLA, BTN2A2, BTN3A2, BTNL8, BZW2, C1GALT1C1, C1QB, C1QC, C1orf162, C1orf54, C2CD4A, C2CD4B, C3AR1, C5AR2, C5orf15, CA2, CABYR, CADM1, CAGE1, CALD1, CALR3, CAMTA1, CAPG, CAPZA1, CARD8, CASP1, CASP3, CASP5, CASQ1, CAVIN2, CBX6, CCDC110, CCDC62, CCDC88A, CCL11, CCL13, CCL14, CCL15, CCL16, CCL17, CCL18, CCL19, CCL2, CCL20, CCL21, CCL22, CCL23, CCL24, CCL25, CCL26, CCL27, CCL28, CCL3, CCL3L1, CCL3L3, CCL4, CCL4L2, CCL5, CCL7, CCL8, CCNA1, CCNA2, CCNB1, CCR1, CCR10, CCR2, CCR3, CCR4, CCR5, CCR6, CCR7, CCR8, CCR9, CCRL2, CCT6B, CD101, CD109, CD14, CD151, CD160, CD163, CD177, CD180, CD19, CD1A, CD1D, CD2, CD200, CD200R1, CD207, CD209, CD22, CD244, CD247, CD27, CD274, CD276, CD28, CD300E, CD300LB, CD300LF, CD302, CD33, CD36, CD37, CD38, CD3D, CD3E, CD3G, CD4, CD40, CD40LG, CD44, CD47, CD48, CD52, CD53, CD55, CD59, CD6, CD63, CD68, CD69, CD7, CD70, CD72, CD79A, CD79B, CD80, CD86, CD8A, CD8B, CD96, CDA, CDC25C, CDC5L, CDC7, CDH2, CDH3, CDHR1, CDK5, CDKN3, CEACAM3, CEBPA, CENPF, CEP290, CEP55, CETN3, CFH, CFHR1, CFHR3, CFL1, CFLAR, CFP, CHRM3, CHRNA6, CHST12, CHST15, CHST2, CHST7, CLCN5, CLEC10A, CLEC17A, CLEC1A, CLEC2D, CLEC4A, CLEC4C, CLEC5A, CLEC7A, CLEC9A, CLIC2, CLIC3, CLTB, CMA1, CMKLR1, CNOT9, CNPY3, CNPY4, CNR1, CNR2, COL23A1, COL4A1, COL4A4, COL5A3, CORO1A, COX6B2, COX7A2L, CPA3, CPM, CR2, CREB1, CREB3L4, CREB5, CRISP2, CRTAM, CRTC2, CRTC3, CRYBB1, CSAG1, CSAG2, CSE1L, CSF1, CSF1R, CSF2, CSF2RA, CSF2RB, CSF3, CSF3R, CSNK2A2, CSRP2, CST7, CSTA, CSTB, CT47B1, CT55, CTAG1B, CTAG2, CTAGE1, CTBS, CTCFL, CTLA4, CTNNA2, CTPS1, CTSC, CTSD, CTSG, CTSS, CTSZ, CX3CL1, CX3CR1, CXCL1, CXCL10, CXCL11, CXCL12, CXCL13, CXCL14, CXCL16, CXCL17, CXCL2, CXCL3, CXCL5, CXCL6, CXCL8, CXCL9, CXCR1, CXCR2, CXCR3, CXCR4, CXCR5, CXCR6, CYBB, CYLD, CYP27A1, CYP27B1, CYRIA, CYTH1, DAB1, DAB2, DACH1, DAPK1, DAPK2, DAPP1, DARS1, DAXX, DAZAP2, DBNL, DCAF12, DDX17, DDX43, DDX53, DDX55, DEPDC5, DGKH, DHFR, DKKL1, DLC1, DLEU7, DLL4, DNAJC12, DOC2B, DOCK11, DOCK2, DOCK9, DOK2, DPP4, DPYD, DRC2, DUSP14, DUSP2, DUSP6, DYNLL1, DYRK2, EGR3, EIF1, EIF3M, EIF4A1, ELMO2, ELMOD3, ELOVL4, EMP1, EMP3, ENC1, ENG, ENPP1, ENTPD1, ENTPD5, EPO, EPOR, ERBB3, ERI1, ESCO2, ETS1, ETV7, EVI2B, EVI5, EXO1, EXOC6, EXOSC9, EZH2, F11R, F12, F13A1, F5, FABP1, FABP5, FADD, FAM133A, FANCA, FASLG, FATE1, FBXO30, FBXO39, FCAR, FCER1A, FCER1G, FCGR1A, FCGR2A, FCGR2B, FCGR2C, FCGR3A, FCGR3B, FCN1, FCRL1, FCRL2, FCRL3, FCRL5, FCRL6, FCRLA, FERMT3, FES, FFAR2, FGF18, FGF7, FKBP1A, FKBP4, FLT3LG, FMR1NB, FN1, FOSB, FOSL1, FOXP3, FPR1, FPR2, FRAT2, FRMD4A, FST, FSTL1, FTL, FUCA1, FURIN, FUT4, FUT5, FYB1, FYN, FZD2, FZR1, GAB3, GABARAP, GAGE12D, GAGE12J, GAGE2A, GAGE4, GASK1B, GATA2, GATA3, GATM, GBP3, GCNT1, GDE1, GEMIN6, GFPT2, GIMAP4, GIMAP5, GIMAP6, GIMAP7, GIPR, GLIPR1, GLS2, GLUD1, GLYR1, GM2A, GMPR, GNAI1, GNG7, GNLY, GPAT2, GPATCH2, GPR137B, GPR171, GPR18, GPR183, GPR25, GPR27, GPR65, GPRC5C, GPSM3, GPT2, GPX1, GRB2, GREM2, GRIN1, GRSF1, GSS, GSTA4, GUSB, GZMA, GZMB, GZMH, GZMK, GZMM, HACL2, HAL, HAPLN3, HAVCR1, HAVCR2, HCLS1, HCST, HDAC9, HDC, HDGFL2, HELLS, HEMGN, HEY1, HFE, HHLA2, HIGD1A, HIVEP2, HK3, HLA-A, HLA-B, HLA-C, HLA-DMA, HLA-DMB, HLA-DOA, HLA-DOB, HLA-DPA1, HLA-DPB1, HLA-DQA1, HLA-DQA2, HLA-DQB1, HLA-DQB2, HLA-DRA, HLA-DRB1, HLA-DRB5, HLA-E, HLA-F, HLA-G, HNMT, HORMAD1, HORMAD2, HOXA1, HRH1, HS2ST1, HS3ST1, HS3ST3B1, HSD11B1, HSDL2, HSPA4, HSPA6, HSPB6, HSPB9, HTATIP2, HTR2B, HUNK, HVCN1, IARS1, ICAM2, ICAM3, ICOS, ICOSLG, IDH3A, IDO1, IDO2, IFFO1, IFI16, IFITM2, IFNAR1, IFNAR2, IFNG, IFNGR1, IFNGR2, IFNL1, IFNLR1, IFT80, IGF1, IGF2, IGFBP5, IGSF11, IGSF6, IHO1, IKZF1, IKZF2, IL10, IL10RA, IL10RB, IL11, IL11RA, IL12A, IL12B, IL12RB1, IL12RB2, IL13, IL13RA1, IL13RA2, IL15, IL15RA, IL16, IL17B, IL17C, IL17D, IL17RA, IL17RB, IL17RC, IL17RD, IL17RE, IL17REL, IL18, IL18BP, IL18R1, IL18RAP, IL1A, IL1B, IL1R1, IL1R2, IL1RAP, IL1RAPL1, IL1RAPL2, IL1RN, IL2, IL20, IL20RA, IL20RB, IL21R, IL22RA1, IL22RA2, IL23A, IL23R, IL24, IL26, IL27, IL27RA, IL2RA, IL2RB, IL2RG, IL31RA, IL32, IL33, IL33R, IL34, IL36G, IL36R, IL37, IL3RA, IL4I1, IL4R, IL5, IL5RA, IL6, IL6R, IL6ST, IL7, IL7R, IL9R, ILDR1, ILDR2, ILF2, ILF3, ILK, ILKAP, IMP3, INKA2, INPP5D, INPP5F, IRAG2, IRF1, IRF4, IRF5, ISM2, ITGA2B, ITGA4, ITGA9, ITGAL, ITGAM, ITGB1, ITGB2, ITGB4, ITIH2, ITK, ITM2C, IVNS1ABP, JAK1, KANK2, KDM4C, KDM5B, KDR, KIF11, KIF20B, KIF2C, KIR2DL1, KIR2DL3, KIR2DS4, KIR3DL1, KIR3DL2, KIRREL3, KLF5, KLHL21, KLHL6, KLHL7, KLRC1, KLRD1, KLRF1, KLRG1, KLRK1, KNL1, KNTC1, KRT23, KRT80, KRT86, KSR1, L1CAM, LAG3, LAIR1, LAIR2, LAMC1, LAMP2, LAMP3, LAPTM4B, LAT, LAX1, LAYN, LCK, LCORL, LCP2, LDB3, LDHC, LEPROT, LGALS1, LGALS9, LGMN, LILRA5, LILRB1, LILRB5, LIMA1, LIME1, LIPA, LMNB1, LONRF3, LPXN, LRP1, LRRC32, LRRC42, LSP1, LST1, LTA, LTC4S, LTK, LY6K, LY75, LY9, LYPD6B, MAEL, MAGEA1, MAGEA11, MAGEA12, MAGEA2, MAGEA3, MAGEA4, MAGEA6, MAGEA8, MAGEA9B, MAGEB1, MAGEB2, MAGEB6, MAGEC1, MAGEC2, MAGEC3, MAGED1, MAGEH1, MAK, MAL, MAN1B1, MAPK7, MARCKSL1, MARCO, MBP, MDH1, METRNL, METTL21A, MFAP3L, MFNG, MGAM, MIA2, MICA, MICAL3, MICB, MINPP1, MLST8, MMD, MMP12, MMP15, MMP25, MNDA, MOCOS, MORC1, MPEG1, MPL, MPZL1, MRC1, MS4A1, MS4A2, MS4A4A, MS4A6A, MSRB1, MYC, MYL6B, NAA16, NAB1, NCAM1, NCF1, NCF4, NCKAP1L, NCOA4, NCR1, NDFIP2, NDUFB9, NECTIN2, NEFL, NETO2, NFAT5, NFATC2IP, NFE2L3, NFKBIA, NIBAN3, NKG7, NLRC3, NLRP4, NME8, NOCT, NOL11, NOL4, NOS2, NOTCH3, NPL, NPTN, NR4A3, NR6A1, NRP1, NRP2, NT5E, NTRK1, NUCB2, NUF2, NXF2, ODF2, OFD1, OGT, OIP5, OSBPL1A, OTOA, P2RX5, P2RY10, P2RY14, P2RY8, PAG1, PAGE1, PAGE2, PAGE2B, PAGE4, PAGE5, PARVG, PAX5, PBK, PDCD1, PDCD1LG2, PDCD6, PDE4B, PDE6C, PDGFRL, PDIA4, PDPN, PELO, PGGHG, PHLDA1, PHRF1, PIK3CD, PIK3IP1, PILRA, PIWIL1, PIWIL2, PKD2L2, PKM, PLA2G4A, PLAC1, PLAC8, PLAU, PLEK, PNOC, PNPLA6, PORCN, POTEE, PQBP1, PRAME, PRC1, PRDX1, PRF1, PRKCB, PRKCQ, PROK2, PRSS23, PRSS50, PRSS55, PSAP, PSAT1, PSMC4, PTGDR2, PTGER2, PTGES2, PTGIR, PTGS1, PTGS2, PTPRC, PTPRCAP, PTPRJ, PTRH2, PVR, PVRIG, RAB1A, RAB27B, RAB38, RAE1, RAET1E, RALB, RARA, RBM46, RBMS3, RCSD1, RDX, REPS1, RETREG1, RGS1, RGS16, RGS22, RHOA, RIPOR2, RNASE2, RNASE3, RNF125, RNF128, RNF141, RNF145, RNF17, ROPN1, RPL37A, RPS24, RPS7, RPS9, RRAGB, RRAGD, RRP12, RTKN2, RUBCN, RUNX2, RYR1, S100A12, S100A4, S100A8, S100A9, SAMSN1, SASH3, SAV1, SCG2, SDCBP, SEC14L1, SELE, SELL, SELP, SELPLG, SERTAD2, SETD7, SFXN3, SH2D1A, SH2D6, SH3KBP1, SIGLEC1, SIGLEC10, SIGLEC14, SIGLEC5, SIGLEC6, SIGLEC7, SIGLEC8, SIGLEC9, SIK1, SIRPA, SIRPG, SIT1, SKAP1, SLA, SLAMF1, SLAMF6, SLAMF9, SLC15A3, SLC18A2, SLC25A37, SLC35B3, SLC35F2, SLC6A4, SLC7A7, SLCO6A1, SMAD4, SMCO4, SNURF, SOCS2, SORL1, SOX5, SP100, SPA17, SPAG1, SPAG17, SPAG4, SPAG6, SPAG8, SPAG9, SPCS3, SPEF2, SPIB, SPNS1, SPP1, SRA1, SSH1, SSTR3, SSX1, SSX2, SSX3, SSX4, SSX5, ST3GAL6, ST8SIA4, STAB1, STAC, STAP1, STAT1, STAT4, STAT5A, STAT5B, STEAP4, STING1, STK10, STX4, SYCE1, TACSTD2, TAF7L, TAGAP, TAL1, TAP1, TAP2, TAPBP, TARP, TBC1D10C, TBX21, TCL1A, TDRD1, TDRD6, TEKT5, TEX101, TEX14, TEX15, TEX264, TFDP3, TFEC, TFRC, TGFA, TGFB1, TGFB1I1, TGFB2, TGFB3, TGFBI, TGFBR1, TGFBR2, TGFBR3, TGFBRAP1, THADA, THBD, THEMIS2, THUMPD2, TIGIT, TIMM13, TIPE1, TIPE2, TIPE3, TIPIN, TLR8, TLR9, TMBIM6, TMED2, TMEFF1, TMEFF2, TMEM108, TMEM184C, TMIGD2, TMPRSS3, TMPRSS6, TMT1A, TNF, TNFAIP1, TNFAIP2, TNFAIP3, TNFAIP6, TNFAIP8, TNFRSF10A, TNFRSF10B, TNFRSF10C, TNFRSF10D, TNFRSF11A, TNFRSF11B, TNFRSF12A, TNFRSF13B, TNFRSF13C, TNFRSF14, TNFRSF17, TNFRSF18, TNFRSF19, TNFRSF1A, TNFRSF1B, TNFRSF21, TNFRSF25, TNFRSF4, TNFRSF6B, TNFRSF8, TNFRSF9, TNFSF10, TNFSF11, TNFSF12, TNFSF12-TNFSF13, TNFSF13, TNFSF13B, TNFSF14, TNFSF15, TNFSF18, TNFSF4, TNFSF8, TNFSF9, TNIP2, TOGARAM2, TOX4, TPK1, TPPP2, TPSB2, TPTE, TRADD, TRAF1, TRAF3, TRAF3IP2, TRAF3IP3, TRAT1, TREM1, TREM2, TREML1, TREML4, TRIB2, TSGA10, TSLP, TSSK6, TTK, TULP2, TXNIP, TYRO3, UBA52, UBASH3A, UBD, ULBP1, UPK3A, UPP1, UQCRB, USP9Y, VAMP5, VCAM1, VDR, VIM, VNN1, VNN2, VSIG4, VSIR, VTCN1, WIPF1, WNT5B, XAGE1B, XAGE3, XAGE5, XCL1, XCL2, XCR1, XPO6, XRCC6, YBX2, ZAP70, ZBTB38, ZCCHC2, ZCRB1, ZEB2, ZNF165, ZNF282
